Paper: PMC11301934 (part 3 of 4)
Gene lists read by software from the paper's tables and supplementary files (Rummagene). Names were converted to human gene symbols, whatever the organism studied; row order is not kept.

Column: 12864_2024_10574_MOESM10_ESM.xlsx-CG_Genes-Gene_Symbol
Genes (2352): EML3, LRRC1, PCSK1, DMRTA2, IGLL1, IMMP1L, TTC23, TMTC4, FZD8, SRPK3, ABCB11, KYAT1, NAV3, EDEM2, USP6NL, TMCC3, KAT2B, ELF4, FABP7, DEPTOR, SEMA3A, NRIP2, ARHGEF25, HYAL4, RHOF, DNAL1, SHH, PRKDC, CAPN5, GPR62, KIAA1549, TM6SF1, SEPTIN9, WHRN, TRIOBP, AKT3, SLC22A23, LPCAT2, NEBL, SCARF2, EPOR, TBC1D22B, HYCC1, RNLS, ITGA3, ZIC3, TOX2, KCNQ3, PI4KA, CCDC88B, RAB3C, COL28A1, DRC11L, DENND11, OIT3, CACFD1, CDC42BPB, SERINC1, SYT14, RIOK1, ACAP3, ACVR2B, KL, MAP3K15, KLC1, H2AC6, DAAM2, NEDD4, EIF1AX, CLN8, AK8, STX3, RUNX2, SLC6A6, BDKRB2, ZAP70, UBAP1L, MAP3K4, RRP15, AACS, MEI4, AOX1, KPTN, KCNU1, TMEM170B, ARHGEF19, VWF, DEPDC5, VGLL4, PAQR5, TBC1D14, HOXB8, MSANTD1, ARHGAP25, SCFD2, SCNN1A, RXFP1, ZNF205, HGSNAT, EYA2, GPA33, SYN1, ZNF395, HNRNPUL1, MAPK15, ZC3H12C, STAU1, DIP2B, TRPC4, B3GAT2, VASN, SLC9A2, PPP1R9A, COQ6, ATP10D, SIN3A, OSR2, PLEKHH3, EN1, RERE, SLC20A2, GATA5, ATP8B4, SYNRG, PPP1R1C, KCTD5, ACVR1, MEIS3, ADRB1, PARP11, EVA1B, NEDD4L, PDE10A, CD38, GDF6, PPFIBP2, GRAMD4, RFTN2, BLCAP, KLF16, BCAS4, ZYX, RGMA, ZNF516, WDR91, FDFT1, PUDP, AGO2, MMD2, RAB3IP, SPMIP6, FOXN3, PRRC1, ADAMTS1, HHAT, EXOC3L4, CACNA1A, LENG9, KBTBD11, MAML2, NME9, COL6A5, CDYL, IL17F, USP20, CTBP2, KIF3B, INPP5F, MYADM, CMTM6, GNAS, GPLD1, SLC25A42, REEP5, CNBD1, VWA8, SLIT3, SCRN1, MYT1L, RAPGEF1, FILIP1L, TNIP2, NIPSNAP2, ECH1, IGSF21, LRRC27, ARHGEF6, RAVER2, MYRIP, POLR1B, MOGAT3, LRSAM1, SERTAD1, HEXB, SLC60A1, MYO1E, DDB2, MYLK2, CLRN3, CUX1, PHEX, LPIN1, NFKBIB, TMEM132C, TBC1D22A, ASRGL1, SMARCAL1, ARHGAP20, USH1C, SLC38A10, PRDM16, PHF21B, SEMA4D, IL6ST, FCMR, NOTCH3, TIAM1, PSMD13, H2AC21, FBXL17, TAP1, ARFGAP3, SLC37A3, CTIF, ACTN1, SOX15, BEST1, TSPAN32, RBSN, KSR1, ALDH1A3, CUX2, RASGRP1, GCNT4, MARCHF9, TECR, PCGF3, FBN2, RNF152, MACROD2, EXD3, EPM2A, FAM3A, IGF2R, LAGE3, ITPK1, XG, SKA1, CBFB, CAPG, PTGDR, ABL1, COL14A1, TUBGCP3, INAVA, RGS3, MCTP1, TRIM44, PTPN21, SARDH, GGACT, GLIPR1L1, CRIP2, CRB1, AQP5, SH3PXD2B, AK9, GLB1, CADPS2, ZFAND6, CROCC2, FGF13, CCDC149, CARD9, ZSWIM9, PLEC, SLC24A3, CUL3, TRAPPC6A, ESRRB, UPP1, SND1, SSBP4, KLHL40, MMP25, RBM33, LPIN2, NTRK2, CDH6, PTPN14, ASXL2, RAB20, PDE8B, LANCL3, DDX1, ITGB1, SERPINB8, ADAMTSL4, CDHR5, ARHGAP42, SUFU, UPB1, PLXNC1, GAREM1, CCDC171, MMP20, SCN4A, KCNH1, ZBTB34, HOMER1, RASD1, TNNI2, OTUD3, CTNNA2, POLN, TTI1, PITX1, LRP2BP, SMC1A, ALKBH1, SEL1L3, BICDL1, SDCCAG8, MYO18A, SNX30, NUDT19, IKBKB, SNTG1, RASEF, DPCD, NHS, MBD1, GMDS, DYNLT3, PHLPP1, SYCP2L, AGGF1, AIDA, ZNF827, CYFIP1, SBK2, EXTL1, ALOX5, CBLN2, CYTH3, XRCC4, ANGPT2, RYBP, TAF2, NACC2, AUTS2, MAZ, MED25, SCAP, FBXO42, LHX3, KIF14, SCUBE1, ADGRV1, MYLK4, CYSTM1, RAB15, RARG, GLI2, CYP24A1, HCFC2, TTLL6, AP2B1, LDLRAD4, FAM13C, SGO2, UPK3A, SLC37A2, VAT1L, DISC1, FCER1G, ARHGAP39, TRIM40, FAM149A, KMT2B, KIF1A, GPRC5C, KCNQ1, WDR20, PTGR1, BNC2, GALNT11, PTPN13, EXOC2, CA5B, MEGF8, PAK4, NMRAL1, NKX2-4, CELF2, ROR1, MTA2, GALR2, ADAMTS16, UMPS, CA12, FXYD6, COBL, ING1, DACT1, SMYD3, GTF2H4, MFHAS1, KCNH2, AGL, HSD11B1L, ARL13B, AMN, LGALS9, NLRC5, IFT54, PPARD, NTRK3, BANP, MBNL3, MAGED2, SUMF1, FRMD3, PGR, RMC1, BAHD1, CCN4, TTLL8, PPP2R5E, UBE2E2, SHANK3, ANAPC10, SNTA1, CTF1, NAALADL1, NUDT16L1, ARF1, ZNF821, AVEN, KCNH5, ESPN, SLC9A7, ZBTB7C, TMX3, CD226, ABCA5, ARHGEF10, DOK6, SIRT5, HOXA5, KIF26A, ALPK2, PIK3C2B, ARHGAP10, KAT7, WBP4, VAT1, RASGRP4, MTMR2, GLB1L2, PTDSS2, COMMD10, BCAS1, DYSF, EEFSEC, GATAD2A, TNRC6C, MAGEL2, JOSD2, ATXN2, ATP11A, ZDHHC3, FRMD5, PLXDC2, FAM185A, ZCCHC12, DNAH1, TRAM2, BCL9L, TENT5B, PRPF40B, MCF2L, IL2RA, SCN1B, SPATA4, POU2F2, SAXO1, HUWE1, HORMAD2, CSMD3, FHIT, GAREM2, SNX17, ANKH, CIMAP2, GRB10, CFAP61, ZNF423, SLC49A3, CNBP, PTF1A, ARHGEF15, IFITM1, FRMPD4, CBLIF, UMODL1, MAP4K3, MAP3K11, CFAP92, ANOS1, GJD4, TNXB, MTRF1, MYO5B, PPARGC1B, HDLBP, TG, DCHS1, DNM1, MACROD1, SLMAP, SMURF1, NHSL2, COL9A2, CCSER1, TXNRD2, TRPM2, PRSS22, ATP6V0D2, CFAP90, KCNQ5, PLCB4, MARCKS, HS6ST1, XYLT1, VMA21, CNTNAP3, NRXN3, ANKS3, KIAA1549L, KTN1, GPRC5B, PDHX, CMIP, KCND2, B3GALNT2, LRBA, TBC1D9, FBXL2, ETV6, HRH4, OPLAH, SERPINB2, DCHS2, MARCHF8, MORF4L2, CDH3, CCDC57, CDH7, PIGR, MTCP1, BCORL1, EIF2AK1, TASP1, LANCL2, GPR107, COL18A1, GLP2R, BEND7, CBX3, SAMD12, CDC45, ADAMTS15, TMC5, VPS41, SYT1, HES2, MTMR8, ZC3H12D, MBD2, ERP27, RAB9B, DPY19L1, ACBD6, DYRK1B, KCNK3, HIBCH, H4C2, TRAF2, UGGT1, GPC6, CATSPERB, CTNNBIP1, MOSPD2, AGTR1, ASPM, MDGA1, MAPK8IP1, DLAT, ZNF385C, LIF, FAM78A, INVS, ZMAT4, HCFC1, FOXN4, CLDN11, CHPF2, FHAD1, ONECUT2, MLIP, FGF12, KCNMA1, FAM120C, GRIA3, PGGHG, ENTREP2, GALNT7, HMCES, MGAT3, ADAMTS14, MAST2, IGBP1, TCF20, EIF3L, GNA12, PCDH17, MYPN, RCAN3, GPM6B, HTRA4, ELOVL2, MAN2A2, FGD2, EEIG2, ARHGAP1, VPS50, TMPRSS7, TNNT2, GRHL1, HCRTR2, TMLHE, DPYD, OR5C1, DLGAP4, TECTA, NOS3, RERG, LHX9, OSGIN1, IRS2, TPH2, RPGRIP1L, CYP4V2, ELMO1, EPHB2, TRPC4AP, CEP70, BMP6, CHD5, PHACTR1, ASCL2, USP49, STX1A, SMTN, APC2, FAM222B, TMEM232, PTPRD, LCN9, TMEM164, GRIK2, ZNF385B, SAP30BP, AKAP13, DNAH7, DTX4, FBXL18, GATA3, FAM169A, NBEA, CCDC22, NLRP6, THSD7A, ISM1, PES1, B3GLCT, MAFG, MID1, KLRB1, ARMH1, FSIP2, HTRA1, IRX5, TGFBRAP1, MYO1C, BCR, TSPAN5, COL17A1, PAQR8, KLHL13, HSPA1A, B3GAT1, RIBC1, ZNF385D, SLCO1B3, GAL3ST2, FNBP1, STK3, RPS6KA1, CTNND2, UBE2D2, SH3RF3, ATM, TNFSF13B, NAA15, NR2C2, SEC24B, ADGRL2, FUNDC2, GABRA2, POGZ, ADCY4, DES, HDAC4, LRP8, ACP2, MLH1, TNK1, KRT37, MMP7, TRMO, SUN1, PRELP, OSBPL6, GNB4, TRAF7, PHLDB3, FUZ, HSD17B4, SNED1, GRTP1, RBPMS2, CYP1B1, ADGRG3, HMGB1, CENPE, IL10RB, CCDC182, PTPRS, PRKCH, RANGAP1, DPYSL2, NDC1, NBAS, EFNB2, IGFBP3, AGAP1, DDX54, TRPV4, PIPOX, AMFR, SRGAP3, HOXA7, RNF113A, UQCRC2, EVL, GRAP, MYO16, LRRC8C, ABLIM1, TEX12, CARMIL1, LRRC71, CRYBG1, PNCK, JMJD1C, FRY, BCL6B, IRX2, PADI2, RPA1, PLCH2, TRIM15, CACNA1F, NCK2, ZNF839, ITGAD, OTUD7A, DDHD1, ADCY6, TLR8, SATB1, SOD3, NOP14, EIF3D, G3BP1, NUB1, ADCY8, ARHGAP22, UNC13C, GRIK5, CYP7B1, RADX, KIAA2012, ZFYVE28, MVB12B, UBE2E3, DTNBP1, LARP4, TOX3, GAS7, RORA, TLX2, WDR13, PGRMC1, PPFIBP1, SNRPB2, RCOR2, MAB21L1, NALF1, MLXIPL, CPPED1, SNX25, PRSS48, ASPSCR1, PRDM11, DMKN, RBM17, HELQ, SLC9A1, LMBRD1, TFDP1, CHL1, HDGFL3, PML, GABRE, INPP5B, NCOR2, HOXC13, SUCLG2, CHCHD6, KCNT1, TRIM2, ME3, CLEC18C, EPM2AIP1, RFC2, FADS1, ACSL4, FRMD4B, CLDN12, TRPM8, ZFPM2, ZPBP, FIG4, BCLAF3, FBN3, CCDC141, LCA5, PITPNM2, FSTL5, CDK14, SH2D3C, FZD9, OTOGL, EPB41L4A, ASZ1, SPAG5, ACSL1, SEPTIN6, RAB40C, BCAP31, TLX1, EHHADH, ADD2, NAP1L5, OVGP1, PTCRA, ATF1, KIAA1671, NIPAL1, RNF150, VDAC3, SACK1B, LHFPL3, SPSB1, PAPSS2, ASNS, PPT1, NUFIP2, PRKAG2, FAM193A, RIOX2, COL26A1, PLA2G7, USP3, COL15A1, SZRD1, GDF1, RCC2, TLE4, COG8, RUNX1, ZNF771, CDH2, SKAP2, PTK2, ADAMTS4, PLXNA1, STX2, TBC1D25, KDM4B, USP40, LZTS2, DYRK2, CDX2, TNNI1, RASL10A, MLLT3, MAP3K20, DNMT3A, CMTM3, DNAH17, CHST2, SIL1, CMSS1, CACNB3, MAP7, ATXN10, TFEC, SERINC5, TGIF2, GAA, SYT16, NFIC, CPNE2, SGCD, ANO1, PBX4, TOPBP1, FBXO39, ZRANB3, ORAI1, SNAPC1, HMGB3, QRSL1, PLXNA3, DHRS12, LRRC74B, GALNT12, MED15, SH3D19, MPC1, SUGCT, RAB42, SLC43A1, ENPP3, LYRM7, KCNK9, CNTN3, PC, ERFE, ARHGEF7, ASIC2, RYR3, ABHD17A, SMOC1, CDH13, ADCK1, MYO18B, RSPO3, INSRR, NFIX, B4GALT1, COLEC11, WDR72, GATA4, CACNG5, PDE5A, FAM222A, MICAL3, DNAH9, CSGALNACT1, RNF207, TRIO, GASK1B, APBB2, IGSF23, GRHL2, EEF1A2, BCL2L11, IL13RA2, RAPGEF5, STON2, SLC71A1, NDUFA10, PTGER3, RIMS1, NNAT, RBPJL, SMG6, MLC1, TRPM5, GPKOW, ZBTB12, IDUA, NR3C2, ASB18, SCGB3A2, DNAH8, TRIM37, BEST2, DND1, ZNF629, ARHGAP15, DOCK6, IRX4, REEP1, ADORA2A, CADPS, TUB, ZBTB45, ALDH3A1, SYT8, GYPB, WDR7, GAB2, AP2A1, IFT122, USP36, FMO5, PPP1R12C, CLEC14A, SLF1, NSMF, PPCDC, DCTN1, ADRA1D, SORBS2, DCDC2C, PPEF1, ASB9, TFR2, PRAM1, GMPR, SRRD, ITGB7, GABRB1, CBLN4, FLVCR2, MCPH1, SELENOO, OSBP, DIO3, POU2AF2, ABTB3, PNPLA6, M1AP, ETNK2, TMEM14C, LARGE1, NFASC, CELF4, PTPRT, ASB10, RRAGA, TPPP, KRT2, PLSCR1, KLHL29, SH3TC1, IL34, RBMS3, ATG14, NEDD9, MTCL1, MATN4, H2AC20, CFAP91, IRS4, FLACC1, FAXC, TMEM63A, NKRF, FAM107A, APOBEC3H, TLL1, CMC4, GCC1, UBE2H, LRRC24, FGD6, TFAP2A, ZBTB20, AIFM3, DPYS, RAI1, GSE1, FYCO1, PICALM, FGD4, REPIN1, RHBDF2, KIFC3, MAEA, FOXP4, CDH20, MAML3, DIP2A, DIAPH2, BMP8A, FGF3, ANGPT4, CAMK4, PHF2, KIF19, ZNF473, ANAPC2, PLXNA2, LAT2, GNG4, DAB2IP, HHIP, H4C14, STX11, HSDL2, PRKRIP1, NOS1AP, GSDME, PROB1, MAFB, IQANK1, COQ8A, SIRT3, WDR76, ATRNL1, OR10AC1, FRS3, SPRN, PI15, UGDH, KIF25, CACNA1I, SEC16A, MYH15, CERT1, BHLHE22, STK4, GALNT2, ANKRD63, PEMT, CHRDL1, ARSH, PPP2R5C, FKBP6, STMN1, MB21D2, ANKRD55, SEL1L, DCLK2, SH2D4A, OSMR, H4C1, PLCB1, SLC22A7, CCDC110, GP9, CACNA2D4, CD24, PALLD, IQGAP2, ANXA13, TEKTIP1, TRIM72, GOLGA7B, KCNK13, ABCD1, HIPK2, PADI4, LIMD1, ATP2B3, NLRP1, ENTPD4, ASCC3, POU2AF1, SLC9A9, ADAM22, KLF13, DIP2C, RMDN2, ECE1, TBL1X, CORO7, MAP2K6, ELAPOR2, VPS4B, PINX1, PIWIL3, HECTD2, CHST9, NR5A2, RASL11A, MPP3, SUSD4, PHLDB1, STX8, MKRN3, NR2F1, WDR44, PTK2B, LAMA5, CABIN1, TRHDE, SIRAL2, HEPACAM2, PTPRJ, TNRC18, KCNE5, LRRK1, MRPS25, UBE2QL1, SIK3, CELA3B, AJM1, ZMAT3, SNTB1, FOXM1, GK, PAX5, ARHGEF28, NOL4, POU4F1, GCSAML, HIVEP1, DOCK8, WDR27, STK26, SPRED3, HAAO, SERPINB1, APOH, ANKRD53, RAB11FIP1, NCOA7, RAB35, ADGRG5, WDR25, ADGRA1, IRF2, COQ2, NPHP4, TNFRSF11A, MAST4, APLF, SHANK2, OCIAD2, PPP1R3F, NRG3, DTX1, GPR101, DAGLA, CAVIN2, IGSF9B, FBXO21, KIF26B, LGR6, PLCG2, DNER, PPM1A, DNAH6, MLN, SEC61A2, SALL3, FBLN1, LEPR, SLC5A4, OGT, DIPK1C, MYOD1, DHDH, KCNAB2, LRRN2, NAPB, WWOX, ATP2B2, ACADS, GRID2, RBFOX3, PRKAR1B, TACR1, ZNF469, AFF2, TSPO, SASH3, RAB44, SGCE, SEZ6L, HDAC6, DENND1B, TMEM150C, MMUT, NRK, CLDN14, DNAJA3, CASQ2, ACACB, LMTK3, ARPC1B, SACM1L, VEGFC, ZCCHC14, CA10, PHF21A, TRPC6, BIVM, MTHFD2L, AVPR1B, PDHA1, DAGLB, F10, DOP1B, CHKA, SLC29A4, KLHL20, RTN4RL2, BPI, ENG, SGSM2, ASAP3, AXL, TMEM184B, RRP8, MAPK8IP3, GDNF, KIF5C, ENPP2, SORD, F2RL2, SOCS3, TMPRSS2, RNF170, EPS15L1, VWA5B1, USP35, VGLL2, PRKCA, ZNF775, FBXO15, PGLYRP1, SDK2, STK17B, DYNC2I1, SCNN1B, OXNAD1, HS6ST3, RALGAPA2, SPMAP2L, PALS1, ADGRB3, PKDCC, ARPC5L, DOCK11, STK39, DMXL1, SLC35F3, NT5DC3, BTBD17, NFATC1, CRCT1, RIPOR2, CEP170B, SLC10A7, GABRG1, HOXB9, CIBAR2, CTSH, CELSR1, CPLX4, MTUS2, HMCN1, PLEKHD1, PAXIP1, SFXN4, TCF7L2, DOCK2, ZNF524, CAPZB, DDOST, ATRX, RXRA, CDON, CDH9, MATN2, JAG2, SASH1, NDRG1, COL6A6, TAT, PNPLA7, TCEAL8, SYBU, MAPK8IP2, SH3BP5, FASN, MEST, RAB4A, SERPIND1, MCC, PIGP, HEATR1, PRKCG, ARSG, ABCA13, TMC6, PHLDB2, OGFRL1, KIF16B, DSCAML1, RSPH14, PACRG, RBM20, SPON2, RSPH6A, ANXA11, TRAF6, INCENP, PDGFB, CPB2, ZKSCAN2, IKZF1, LRFN2, LDB2, CRTAC1, ATP6V0A2, EYA3, IRAK2, MID2, ARVCF, CARS1, SCML2, COMT, SUSD1, ZNF786, ZNF777, RELCH, KDM2B, SACK1H, UBE2F, CERS1, LBP, PRSS54, TSPAN9, PCTP, ATAT1, STS, KDSR, IRF2BPL, CIC, CARD11, ZFP30, AKAP17A, MIGA1, CCL14, RILPL2, ALCAM, TRAF4, ZBED3, TMEM38A, ENDOV, PCOLCE, SFT2D1, GARS1, PTPRN2, GPAT4, TMEM266, ABCC1, TACC1, EFHB, TTYH2, LATS2, F8, RAPGEF2, ATXN7L1, COL4A2, AK5, EML1, SLC67A1, RNASET2, KLF3, FBXO9, P2RX3, CEP63, CACNG3, GDA, PSMA6, GNA11, PARVB, MDFI, SLC12A5, CNTN5, GINS4, CKLF, PCDHAC2, ATXN1, CACNA1B, PROCA1, STK32B, CABP1, SPARCL1, CLRN1, FRRS1L, TMCC2, ATP8A2, JADE3, SLC27A5, SCARA5, KCNA1, BCAR1, OSTN, EEIG1, MID1IP1, KCNK4, CFH, TAF1A, NEK11, KIF13A, CMTM8, CACNA1C, MYH14, RASA3, HIC1, PVRIG, VAV2, SPSB4, GRIA4, PCSK5, WDR70, ATP10A, PFKL, TPRG1, SMAD9, CDX1, TMEM182, APLN, ZNF74, FIGN, SERPINB5, ST8SIA2, INTS1, SUMF2, TSC22D3, SH3GL1, ADAMTS19, EFCAB3, SPOCK2, FMN2, FAM110C, CD109, EIF4G1, NTSR1, VGLL1, PMP22, BRSK1, SHROOM2, FAM124A, AHI1, SLC6A1, RAPGEF4, LOXL1, TTC39B, WFS1, RGS7, RPS6KA5, TPRG1L, BCL11B, PGPEP1, BFAR, SYNE3, GPR31, ITPKB, LAMP5, EGFR, DCLK3, PLCL1, CCDC186, TDRD3, LIMK1, HERC3, ARHGEF2, JAK3, WNT8B, PGAP6, DOK7, PCDHGA3, TXLNG, NAA16, KLF6, SDAD1, SYT10, ST6GALNAC2, USH2A, TESC, FAM171A2, ARHGEF4, BICC1, HACD1, SLC9A3, ERRFI1, SEMA5B, WRN, DDX10, KATNBL1, RAB33A, ERAP1, UNC93A, FGD1, AGFG2, RTN2, CAST, PDZD2, FOXF2, PLA2G4E, TENT4A, CCDC85C, TRMT61A, GPAT2, TRIM3, MAN1A2, UBE2L3, NKX6-2, FRMD4A, NDUFB11, METTL9, DNLZ, ALKAL2, TMEM91, TNNT3, TBC1D4, ZDHHC9, MFSD2B, SYNE1, USP43, SPMIP8, GFM2, TRMT1, COG7, MOB3B, NR0B1, SDK1, TAGLN2, MGARP, MACF1, LCP1, MAK, SMAD3, NUCKS1, SLC29A3, FYB1, AFDN, MAMDC2, ASCL1, DARS2, SLC24A2, RETREG1, MEAK7, ASCC2, RNF13, OSBPL10, PAPSS1, TPK1, GALNTL6, BEX2, DLG3, CCNJL, ACOT7, PRKCB, SYT3, SFI1, RIN3, SYK, FARP2, SLC8B1, PER2, SLC9A4, EXOG, FAM131A, URGCP, DSCAM, CEP85, PALD1, SEZ6L2, IL3RA, TRDMT1, PDE11A, SYNE2, EXOSC10, MTMR14, IRX1, ZNF511, MCTP2, TTYH1, DENND5B, LAMA4, DPEP1, UBXN11, ADAM32, CCBE1, AOPEP, GBA3, MLPH, MOCOS, GATA2, VPS35, CNTNAP5, ATP9A, LRRN4, EEA1, NOC2L, SLC2A13, RSU1, PNPLA4, MRTFA, TMC8, CFAP69, PKD1L3, ING5, GLT8D2, ADGRL1, SERPINB4, MTX2, CFAP251, GYPC, HOXD11, SPTLC3, GRAMD2B, UNC13A, SOX9, SPART, COL5A1, PDPK1, EVI5L, CDK5RAP1, WT1, ZNF326, IGDCC3, KCNIP1, PARN, GANC, TRAPPC9, ANKRD40, MAP4K5, TMEM132D, PJA1, CAPSL, PRKG2, SPPL2B, TBL1XR1, SPIB, DIPK1B, CUBN, SLC26A3, NOTCH4, FAM20A, PELI2, KCNK2, CNMD, ENTR1, TRIM35, ACAD8, TNFSF9, RPL39, SLC22A3, SLC25A21, CSNK1E, TCHH, MYO1D, MYLK3, RPL36AL, JAM3, GPC3, PLEKHG7, LIPC, SLC5A7, LRRC42, EXOC4, TEAD1, RPS6KA2, NOL4L, ARHGEF10L, MTRFR, TRIL, LAMC3, CYTH1, EOGT, UNC5D, UBN2, GJA3, MAP3K13, BRWD3, ADRA2C, ADAMTS2, PLEKHG1, PLXNB1, SMARCD3, MXRA5, SLC9A6, L3MBTL2, MAD1L1, SORCS3, DOCK9, INSYN2B, ZBTB46, SUMO3, SPI1, SLC6A20, ABCA7, CYB5R5, COL27A1, KANK3, MRPL23, SHROOM1, NEIL3, PANX2, AFG2A, TPST2, IL4I1, SULF2, BEND3, PLA2G4D, LPCAT1, MAG, TMEM129, GSTM1, EGFL8, LTBP1, MECP2, GPHN, CATSPER2, CD99, CPT1B, TDRD9, EVX2, MEIG1, IGF2, ACTN4, PRLR, SEMA3E, GRIA2, SLC22A8, GPC4, CEP112, ANTXR2, ADAM12, COL4A1, PREX1, LRRC36, VAC14, GDI1, PKP3, ESYT2, DYNC1LI1, ERC2, ANKRD31, NR1H4, TAMALIN, DCTD, MTMR1, HECW2, CAMSAP2, DAB1, SNX9, SP140L, NFATC2, HOXC6, SGMS1, ROBO1, CSMD1, TBC1D8, TFF3, AGBL1, SCPEP1, NOS1, MLLT1, CLEC16A, SIPA1L1, NEURL1, ASAP2, RUNX3, VTI1A, SLC19A1, TNNT1, TGFBR2, ACTR3B, SEPTIN11, NFIA, SLC46A1, SNX8, SMIM14, ATG2B, ZFAND3, DGKG, SLC9A8, AKTIP, LARS2, CCDC88C, KCNH8, GAB1, ITPR1, MGLL, SLC35E1, GPR146, FAM171A1, PRR5, HIRA, LONRF3, POLK, MCM9, TBCK, GSN, CACNG1, EPS8L2, SUV39H1, MBP, WWC3, EGFL7, HMGN5, ZNF484, LTBP3, BOP1, PODXL, SMAD7, C19orf85, IRGQ, CCDC120, VPS18, CFTR, TLN1, IQSEC1, COPZ2, MTARC1, MTA3, SPTBN4, CNNM2, DRC11, RALGPS1, BAIAP2, NEK7, CRACD, SERGEF, KIF24, TNNI3K, TSHZ2, AK7, HHIPL1, TRPC7, MYL10, FLOT1, DOCK4, NRDE2, CPNE6, KCNJ6, IGDCC4, CRACDL, DCDC1, DNAH11, SPECC1L, RBL2, BRF1, CYB5R4, STMN2, EXOC3L2, FYN, GPR152, CCDC61, CCDC177, TET3, IGF1R, CHM, CLCN1, MTMR7, NKPD1, DUSP11, CWF19L2, PALM2AKAP2, XIAP, ZMIZ1, ANAPC4, ZNF350, CD44, AMH, CPNE8, MAMLD1, PARG, GRID1, ABTB2, CCSAP, CACNG4, JARID2, PLCH1, NIM1K, NUP133, SHANK1, GRM8, CHMP4C, RSPO1, TRAF1, VSIG10L, CCDC85A, FAM131C, SKOR2, PDZD4, UBAP1, PDE1C, ERCC6, CDYL2, TBL3, FGF2, KLRG2, SLC36A2, TGFBR1, FCRLB, TMEM132E, MANBA, GPATCH2, FUBP3, NEK6, PEG10, CTNNA3, EPHB6, TBXT, BRINP1, TRIM71, CLSTN2, EIPR1, ZFAT, WNT6, KMT2C, IGHMBP2, PAK5, SLC26A7, GABRA5, CACNG8, TMEM163, SH3GL3, KIRREL3, TMEM11, UNC5C, TARP, ABLIM2, EVC, LTBP4, MTUS1, SYNJ2, RADIL, DDX25, PLP2, PIK3R4, SPHKAP, FAM120A, GLIS1, MXRA8, NLGN1, UBE2G2, TCFL5, HAPLN1, CPE, UBE2L6, FAM76B, KLF15, ARHGAP36, TAFA1, TPP2, TTLL5, TULP4, JAKMIP1, SIGLEC15, SLC15A5, PEAK1, PROZ, DNAJC13, ATP4B, SLC2A11, LRP1B, DIRAS2, MMP15, CEP83, LMO7, EEPD1, RAB21, THBD, TRERF1, SMOC2, CLCF1, UTP20, SLC22A17, MFN1, TSPEAR, PIK3R2, NRN1, HOXA2, TOM1L2, GTPBP6, ANKRD35, IGF2BP3, KHDRBS2, THSD7B, PAH, PDE4B, GRM4, ACP3, GCK, LRTM2, ADA, ATXN7L3, DAP, AEBP2, USP7, GTF2IRD1, FNTB, SNX29, PKP1, ABR, DPF3, PTH1R, TAP2, OR2F1, SCARF1, IPO9, TNFRSF6B, TMEM150B, DARS1, TRIT1, TMEM135, ANKRD13B, PTPRF, RXFP2, TENM1, CEP68, TBC1D16, HMOX2, MCRIP2, COL11A2, DLEU7, PAPPA, KCNK10, TMEM240, ADGRL3, RELB, CPQ, PDE4DIP, AMDHD1, DEGS2, HIF3A, EPHX2, LEMD2, SLC6A8, NHLRC1, SLC35B4, PLCL2, SLC43A2, PTPRH, MAP6D1, TRAPPC2, KCNN4, DOT1L, CLUH, DGKI, NR4A3, SLC9D1, THOC5, CORO1B, GARIN5A, ARHGAP31, AZU1, IFT74, GRIA1, RNF135, ZMAT5, ZFHX3, NPAS3, LRRTM1, ATG7, PSD3, ARX, JDP2, MT1A, SOWAHA, STK24, LY86, GARIN2, SACK1F, AOAH, TEKT5, NOPCHAP1, TRABD, CADM1, BEAN1, SSBP3, ALG14, CDH15, MNT, SDHAF3, MBD5, NPTX1, ZNF831, AKT1, LNPEP, GREB1L, PCDH7, PACS2, GSTO1, TLE2, NIBAN1, MYBPC2, MIPOL1, CACNB2, DOCK1, NECTIN1, ERBB4, KCNA6, PPP1R12B, WDR86, PRKN, LRRC63, LRFN1, KLHL25, THRB, ARHGEF3, BAG1, MAPT, IL12RB2, CCDC60, TEX264, ESPNL, MYPOP, ANGPT1, TMSB4X, ZNF710, POLD1, TRIM26, FHL1, MAN2B1, PTPRM, LRRC75A, WIF1, TTC28, HLX, KCNQ4, CSNK2A2, WNT7B, FARP1, ARFGEF3, ADSS1, PCNX4, AHCYL2, PRDM15, FDX1, PTCHD1, ZNF618, PIWIL4, SEMA6A, PLAC8L1, PLA2R1, NAGS, LIPE, TLN2, HRH2, AGMO, APBA2, ZFPM1, PDZRN3, F13A1, CUEDC1, RPSA, PARD3B, ABHD5, ABCA6, EXT1, ADAP1, CORIN, RENBP, SLC25A5, SRC, IL1R1, NID2, TRIM52, IFFO2, DNAJB6, TCF15, GXYLT2, TIMP2, EP400, ATP12A, RAB8B, CRTC3, BMPR1B, RPUSD4, GAL3ST3, TXNRD1, HDAC9, FAM107B, RPH3AL, SIPA1L3, EZHIP, MYH11, ARAF, ARHGAP4, ATP6V0C, EML6, ZNF503, MBOAT1, ACYP2, GTF2H3, DCC, PDE3A, TAFA5, CEP164, EXPH5, TRMT10B, RYR1, HSPA12A, UVSSA, GRM7, FARS2, RHOQ, SNX12, KCNG2, NCALD, GDF7, DYNC1H1, MEGF11, ARHGAP28, TP53I11, HAS1, NRXN2, FAM217A, PIH1D1, ADGRA2, SREBF2, PLXNB2, SLC41A3, NPVF, DLG4, MLLT6, DNAH10, ATG4C, CMBL, PHKA2, CASZ1, SCARB1, BTRC

Column: 12864_2024_10574_MOESM10_ESM.xlsx-CHH_Genes-Gene_Symbol
Genes (46): CRPPA, ACOXL, TMEFF1, MEIS2, WLS, GBE1, S100A5, ACSF3, SPATS1, TBCD, PCF11, PPFIA2, FBXW4, NPAS2, RUFY2, BAZ2A, CACNG2, SYNGAP1, FAM184A, PCBP1, BRAF, CPEB4, KCNN3, MRAS, KIAA0319, ZNF536, ASIC1, PP2D1, GALNT17, LNP1, ADGRG1, FOXP1, PCLO, PAX6, TBC1D32, SOX11, SELP, KCTD16, KLF7, GLIPR1, PCDH15, ALDH16A1, GRIK3, ASTN2, TUBA1A, CPSF7

Column: 12864_2024_10574_MOESM10_ESM.xlsx-CHG_Genes-Gene_symbol
Genes (29): MBNL2, GPR176, IFT43, LUZP2, EEF1D, ALK, SH3BP4, MSH2, SEC14L3, SPTLC1, HABP2, LRWD1, RASSF8, VPS37D, SDHB, COPG2, ACVR1C, NDEL1, UFC1, CDK18, SIRAL1, MYH10, FAM114A1, LRCH1, BAALC, MTFP1, FTO, SIK2, RUFY4

Column: 12864_2024_10574_MOESM10_ESM.xlsx-Overlap_genes-Unnamed_1
Genes (39): LAIR1, DZIP1, DAPK1, RFTN1, UTRN, CAMK2D, SORCS2, GPR143, RIMS2, ROR2, CCR6, CSRNP3, TMTC2, MSI2, OLFM1, UBAC2, INPP5A, ALDH5A1, DPP6, CDCA7L, CSMD2, SNTG2, DEUP1, ZDHHC14, DLGAP1, GABBR2, IMMP2L, IL20RB, RAI14, MEF2C, DIAPH3, MARCHF3, KCNIP4, CDH23, GADL1, CERS6, TTLL7, AFF3, CFAP65

Column: 12864_2024_10574_MOESM10_ESM.xlsx-Overlap_genes-Unnamed_3
Genes (24): CAPN7, RALGDS, SV2C, LHPP, TTC7B, OSBP2, NAALADL2, TSPAN18, ADCY1, EPN1, SLIT1, BICD1, SLC39A11, ENOX1, COLEC12, MAP2K2, SLC37A1, YAP1, TBC1D5, PLSCR5, NAV2, INPP4B, APP, RARB

Column: 12864_2024_10574_MOESM10_ESM.xlsx-CG_P_Genes-Gene_Symbol
Genes (534): KLHL14, PTPRN2, PDZD4, MSL3, S1PR1, ZNF831, TRIM28, TSPEAR, RNF144B, MTCP1, WDR13, SIRT5, RASD1, ZNF821, HRH4, MLH1, LONRF3, EVL, TDRD3, SUMF2, ARHGEF25, ZNF853, ZDHHC15, EIF4G1, POU2AF2, GPR101, SLMAP, WWC3, IQANK1, NNAT, PKP3, RNF152, ARHGEF2, PEX10, GPR31, MBD1, FUT7, ZCCHC12, CBLN1, HMOX2, FOXN3, SNAP91, TBXT, RBM10, SACK1F, SLC37A2, FBXL17, DENND11, ST3GAL1, PARD6B, ZNF839, ARL6IP1, SEC61A2, FAM171A1, LYNX1, GMPR, SYF2, ARID1A, FOXO3, ZMYND19, INPP5B, GDI1, RPH3AL, RPL39, MFAP1, EBF3, RPGRIP1L, MTA2, LPIN2, EXOG, ITIH5, XRCC2, TMEM170B, ETV6, SLITRK2, MAP6D1, NAPSA, CYS1, PIN4, TFAP2A, ARHGAP21, SEPTIN6, MACIR, RAMP1, AFF2, TMLHE, EPOR, SERPIND1, SACK1B, ATXN2, MAB21L1, TK2, FAM193A, FBXO39, MYBPC2, FOXQ1, GLT8D2, BCORL1, GLIPR1L1, SNX25, PTCHD1, ADAM32, WIF1, SGPP1, VPREB3, BORCS6, PRDM11, P3H1, SLC41A3, LAMA5, TOX3, FAM78B, FGD5, CHMP5, DUOXA1, NXPH3, FAM217A, PIM2, TGIF2, DNAL1, UBXN2B, SGCE, THRB, NDUFA1, LPCAT1, ADGRG6, AFDN, GSTO1, ZBED3, ABR, SLC18A3, BUB1, PBX3, MB21D2, AGO2, SRD5A1, MAPK15, ARAF, NAP1L5, NCALD, IKZF1, PALS1, HDAC6, MRC2, SERPINA11, SPSB1, GAB3, H2BC4, SASH3, NUGGC, QDPR, DPP6, COL15A1, SLC75A1, CZIB, DPEP1, PAK4, TTC3, FGF13, ZNF70, MAFA, PGGHG, TENT4A, F8, CAMK4, NOBOX, AHI1, FABP7, STAG2, RPS6KA6, RNF135, HCFC1, SPATA4, CYTH3, ABCD1, ZNF596, ILK, CNDP2, STK26, CACNA1F, KIAA0930, HIC1, C1GALT1, THOC7, ACOT7, PTAFR, MARCHF11, ASZ1, TMEM121, IGSF6, MTARC1, IL17F, PC, TMEM178A, ATP12A, KCNIP1, SCP2, CXCL2, NKX6-2, HOXB6, SENP6, XKR4, BEND7, PHF21B, CDK16, KCNE5, FHIP2B, ASIC2, LRRC55, CENPQ, KCNN4, ENTR1, ZNF385D, CBLN2, LIG1, B3GAT1, LCN10, MEX3D, LRRC1, UVSSA, DGKK, FIZ1, NFIX, FADS3, MAMLD1, CLASRP, FLYWCH2, LIN54, MCRIP2, INSYN2A, SH3GL3, NCOR2, DIO3, DZIP1, FMN2, CYTH1, BCAP31, AUTS2, WDR44, P4HA2, DPYS, FAM131A, SLC6A8, ESRP2, MAD2L1, RARG, VPS13C, GABRA5, ATXN10, APOBEC2, IL10RA, HEXB, MAGED2, PTPRCAP, SLC5A7, CKLF, LRFN3, FGF3, SEC23B, CLRN2, ZNF350, MEIS3, GLRB, PNCK, SYK, VSTM2A, YAP1, ADAMTSL4, NFYB, ASCL1, CMC4, ZDHHC3, GLB1L3, GNAS, TTLL8, KCTD19, SOCS3, FAM3A, IFT25, SLC23A2, CFAP43, KDM2B, RSPO4, ERC2, DNASE1L1, ZNF777, COL6A5, GAS7, SCN1B, SLC60A1, FANCB, CYP26B1, OFD1, KLHL13, VMA21, RAI14, PDE10A, PLEC, ADSS1, HOXA5, NAXE, PLCXD2, IL4I1, DAAM2, RAB9B, AKT1, PIGN, NKPD1, RNASE1, CADM4, POU2AF1, SOAT1, ZIC3, SLC10A3, RIBC1, CACNA1C, PLEKHG4, PAPOLB, DYRK2, TPRG1L, TUB, FGFRL1, EGLN1, ADNP2, TNNT3, SNX16, LRRC36, DAP, DOK7, SLIT2, PPM1A, ZFAND3, AGAP1, NUPR2, KCNK13, DNMT3B, KCNH8, RBPMS2, TMEM187, SIRAL2, EN2, CNKSR2, WFS1, FTO, GMDS, TFDP1, STK24, NALF2, NR5A2, DLEU7, KLF16, NRK, AOX1, NUB1, SOWAHD, TTYH1, NFIA, IGFBP3, CHKA, SERPINB6, ACTN4, MYPOP, GABRQ, KLF11, HSPA1L, PSMD3, KDSR, POU6F1, MATN4, GPATCH4, TOP1MT, LAGE3, IGBP1, CDH7, FGD1, ASTE1, SACK1H, PLCB1, SLC29A4, TRAF1, VARS2, LCAT, TMCC2, ATP13A3, SASH1, TMEM200B, SLC25A53, ZDHHC9, ACSL4, PGK1, PCBP2, MOB2, HOXA2, MEST, LAT2, COL9A2, PEG10, MBNL3, MFSD2B, TMEM164, B4GALT5, TAFA5, NRG1, RIMKLB, TNNT1, IL9R, MAZ, BBS5, URGCP, ERCC6L, NOX4, DPYSL3, BCR, DDX25, LIPG, TMTC4, IRS4, OTUD5, UPK3A, SMC1A, ZNF618, LRRC42, JPH1, CSNK2A2, CIC, LIPE, PAPSS2, GPLD1, ELF4, TBL1XR1, LY86, GMPPA, CBLN4, ADGRG5, COL16A1, PRR5, SORBS3, EIF1AX, SLC35E1, PMPCA, SELENOO, EN1, CDHR3, HMGN5, ATXN7L3, GBX1, BHLHA15, GPC4, MKRN3, TSSK2, MAP3K15, CLCF1, CHCHD5, F2RL2, CTBP2, BLM, RIN3, PAH, KCNH1, MNMIP1, ST8SIA2, PDGFA, PROCA1, ARHGEF7, CLDN4, RALGDS, MT1E, BRCC3, MBOAT2, AJM1, FLYWCH1, TPRG1, ATP2B3, PDHA1, PHF10, TCF20, CDYL, TCFL5, HEY1, HMX3, FAM163B, TCF15, SSNA1, DOCK11, TDRD6, CLIC3, HEYL, SLC25A2, RPS6KA2, GABRE, PCDH17, EML1, TWIST1, KCNG1, CPEB2, RTN2, NWD2, STK32C, INSIG1, GSE1, UNC5D, SLC16A2, PIM1, EHBP1L1, H3C1, KIAA1549, AK1, KNL1, TUSC3, KCNA6, PDF, SLCO6A1, ZACN, DYNLT3, KIF16B, ADA, SEPTIN5, PDIA3, NETO1, NEDD4L, BEND6, NKX2-2, ERCC3, NDRG1, STX11, DCDC2C, SPIB, ARSA, NSUN2, ACHE, SYT16, BCLAF3, MGLL, HOXB7
